Gene lists read by software from the paper's tables and supplementary files (Rummagene). Names were converted to human gene symbols, whatever the organism studied; row order is not kept.

Genes (12): ASMT, RORA, PER3, CYP1A2, CLOCK, MTNR1A, MTNR1B, PER2, BMAL1, GPR50, AANAT, CYP2C19
Column: pone.0357584.s001.xlsx-Sheet1-ME-RGs

Paper: PMC13577351
